Paper: PMC11790030
Source: Rummagene, which extracts columns of genes from supplementary tables. Genes are given as human symbols even where the study used another organism, and not in the table's order.

Column: jciinsight-10-169836-s036.xlsx-Figure_S11-Significant_DEGs_FDR_0_1_were_analysed_for_upstream_regulators_P_0_05_that_may_explain_the_gene_expression_changes
Genes (84): AIRE ARID2 ARNT2 BHLHE40 CD40 CD40LG CD5 CDKN2A CDX2 CITED2 EBI3 EHMT1 EHMT2 EPAS1 ETV3 ETV6 FCGR2A FLT3LG FOXA1 FOXC1 FOXP3 GATA4 GFI1 HNF1B IFNA2 IFNA4 IFNAR1 IFNB1 IFNG IFNL1 IKZF2 IL10 IL10RA IL12B IL15 IL1A IL1B IL21 IL27 IL33 IL5 IRF1 IRF2BP2 IRF3 IRF5 IRF7 IRF9 ITGAV ITGB1 KLF6 KMT2D MITF MYOD1 NCOR1 NEUROG1 NFAT5 NFATC2 NFE2L2 NKX2-3 NLRC5 NONO OSM PML PRDM16 PRL RBPJ SIM1 SIRT1 SMARCA5 SNAI2 SPI1 STAT1 STAT5B STAT6 TBX3 TLR4 TNF TNFSF12 TNFSF14 TRIM24 VDR ZBTB10 ZBTB7B ZEB1
